Gene lists read by software from the paper's tables and supplementary files (Rummagene). Names were converted to human gene symbols, whatever the organism studied; row order is not kept.

Genes (190): KIF5B, RPS25, HSPE1, COXFA4, PSMD1, FDPS, NDUFAF4, ABLIM1, FLNA, CACNA2D1, NDUFA13, ETF1, ARPC5, SAFB, EWSR1, PFKL, RPS29, CISD1, NUMA1, SFXN4, PNP, PRKAR2A, IQGAP1, HM13, CD59, LMNB1, CSTB, RPRD1B, PPP1CB, KARS1, ITPRID2, CBR3, HAX1, POLR1B, TTC29, CD44, CBX3, CNIH4, NAT10, RFC4, EIF4A3, GNG5, PSMD4, GNAQ, MSN, RRP12, AK2, EBP, LTO1, UFL1, TBCD, MFGE8, APEX1, IGF2R, GNB4, PSIP1, GLB1, PEG10, MAP1B, PPP2R2A, EXOSC4, RPL32, STARD9, SNRPF, PSMA5, SKIC3, PTGES3, PSMD13, CTSA, TOMM20, FLOT2, GNA11, PDHA1, ASNS, SMC4, GNB1, DCXR, TSN, DKC1, JUP, SLC25A4, PSMD14, ABCE1, PSMC2, SF3A1, SNAP23, VIM, RAB35, DNAJC7, CPSF3, TPP1, LMNA, RPL35A, FYN, PFDN2, ABCF1, PPP6C, DSG2, WDR1, ELOC, SRC, RTRAF, ATXN2L, LMNB2, AARS1, MACF1, RRP1B, CCNY, PPM1G, SMARCA5, PSMA2, H1-2, HEXB, VDAC3, C16orf96, DDX18, EPB41L3, SURF4, YAE1, PSMB3, PTPRF, SDF4, SRP9, RPL21, MDN1, ZNF207, VDAC2, PEBP1, TECR, ACAT1, FANCI, ATP6V1A, TP53, RPS12, GNAZ, MAPRE1, CBX5, USP7, ANK2, ISYNA1, RPL36, SDHB, RAVER1, RPS27, MAP4, GNS, YWHAH, PSMD8, CIAO1, PRKACA, SMC1A, S100A10, EIF3D, MAPK1, RBBP7, FUBP3, TMPO, GAS2L3, SRRM2, SUCLG2, CIP2A, STRAP, DUT, PRCP, FBL, PTPRQ, TWF1, SAE1, RP2, MYO6, ATXN10, GADD45GIP1, WDR77, CUL4A, FLNB, MMS19, RALA, CORO1C, SUPT16H, EPB41, FLOT1, ULBP3, RAP2B, NAA10, DDX46, SRM, LYN, IMMT, TFAM, CPVL
Column: pone.0116702.s004.xlsx-Sheet1-Unnamed_2
Caption: The candidate ABCE1-interacting proteins present in at least two experimental samples are presented in **S1 Table**  Putative ABCE1-interacting proteins.HEK293 cells transfected with pABCE1-V5 and mock-transfected cells were subjected to co-IP with anti-V5 antibody. Three different sample preparation methods were used—in-gel digestion (experiment was carried out twice), in-solution digestion and FASP. The protein content of the obtained immune complexes was analyzed using LC-MS/MS. For candidate ABCE1-interacting proteins we chose those present in at least two experimental samples with experimental and control sample intensity ratio cut-off set at > 2.(XLSX)  Click here for additional data file

Genes (28): ELOC, ABCE1, CPSF3, SMARCA5, GSPT2, CBX3, TSN, H1-2, PTGES3, CBX5, STRAP, DDX46, EIF4A3, MAPK1, APEX1, SNRPF, WDR77, POLR1B, ETF1, PSIP1, SF3A1, H3-3A, MMS19, MED23, RBBP7, CUL4A, EXOSC4, SUPT16H
Column: pone.0116702.s005.xlsx-Sheet1-Unnamed_3
Caption: TGS or PTGS and might support ABCE1 functioning as an endogenous suppressor of RNAi (**S2 Table**)  Candidate ABCE1-interacting proteins that might support its function as an endogenous suppressor of RNAi.(XLSX)  Click here for additional data file

Paper: PMC4319951
